Paper: PMC8494966
Source: Rummagene, which extracts columns of genes from supplementary tables. Genes are given as human symbols even where the study used another organism, and not in the table's order.

Column: fcell-09-746714.nxml--Unnamed_4
Caption: the tumor-promoting function of SNHG14 is to regulate target genes via competing with miRNAs (**Table 2**)  Mechanism underlying the function of SNHG14 in various cancersESM1VAMP2Not studiedHMGB1HOXB13SPIN1SOCS1MAPK/ERK signalingSIRT5PTEN signaling pathwaySSR2FBXO22DHX33DGCR8YY1STAT3ZEB1Annexin A2EPHA7ATG14KRAS/PI3K/AKT pathwaySKILDDX5YWHAZJAK-STAT pathway
Genes (19): VAMP2, SKIL, YWHAZ, HOXB13, ESM1, SPIN1, ATG14, ZEB1, DHX33, HMGB1, DGCR8, YY1, SIRT5, EPHA7, SOCS1, FBXO22, STAT3, DDX5, SSR2
